Source: Rummagene, which extracts columns of genes from supplementary tables. Genes are given as human symbols even where the study used another organism, and not in the table's order.

Genes (13): BIRC5 CAPG CTSS DKK1 EGFR ENO2 FGF2 GRN ICAM1 LGALS3 MMP2 TP53 VIM
Column: ijms-24-08407.nxml--HO-1_HMOX1
Caption: analysis, the sensitivity, the specificity, the PPV, and the NPV of the 18 genes (**Table 2**)  Table summarizing three classifier markers obtained after a receiver operative curve (ROC) analysis to estimate resistant stage predictive capacity of each gene, positive predictive value (PPV), negative positive value (NPV), and area under curve (AUC) of ROC analysisENGHMOX1ICAM1GRNVIMTP53MMP2SPARCFGF2BIRC5CTSSCAPGCXCL8DKK1LGALS3ENO2CSF2EGFR

Genes (18): BIRC5 CAPG CSF2 CTSS CXCL8 DKK1 EGFR ENG ENO2 FGF2 GRN HMOX1 ICAM1 LGALS3 MMP2 SPARC TP53 VIM
Column: ijms-24-08407.nxml--Unnamed_0

Paper: PMC10178962
